Paper: PMC12577769
Source: Rummagene, which extracts columns of genes from supplementary tables. Genes are given as human symbols even where the study used another organism, and not in the table's order.

Column: iovs-66-13-51_s001.docx-1-; iovs-66-13-51_s002.xlsx-Supplementary_Data1-Unnamed_1; iovs-66-13-51_s002.xlsx-Supplementary_Data2-Unnamed_1
Genes (24): ABCA1, ACAD10, APOE, ARHGAP21, B3GLCT, C3, C9, CETP, CFH, CFI, CIMIP1, CNN2, COL4A3, COL8A1, CPN1, LIPC, MMP9, RAD51B, SERPINA1, SLC16A8, TGFBR1, TNFRSF10A, TRPM3, VEGFA

Column: iovs-66-13-51_s002.xlsx-Supplementary_Data4-Unnamed_1
Genes (22): ABCA1, ACAD10, APOE, ARHGAP21, B3GLCT, C3, C9, CETP, CFH, CFI, CIMIP1, CNN2, COL4A3, COL8A1, LIPC, MMP9, RAD51B, SLC16A8, TGFBR1, TNFRSF10A, TRPM3, VEGFA
